Paper: PMC8035766
Gene lists read by software from the paper's tables and supplementary files (Rummagene). Names were converted to human gene symbols, whatever the organism studied; row order is not kept.

Column: 13046_2021_1920_MOESM4_ESM.xls-Additional_file_4-Official_gene_symbol
Caption: and all proteins that may physically interact with NLRP7 are listed in Additional file **4**  Additional file 4: The list of proteins physically interacted with NLRP7
Genes (145): KRT77 NOP56 RPL29 MCCC2 CAT SRSF2 MORC2 HNRNPU SELENBP1 KRT33B IMPDH2 CHTOP FLG2 HNRNPF CALM2 SBSN RPLP0 DROSHA RPL3 EIF4B TMSB4X H2AC12 DSC1 KRT83 HNRNPC RPS3A RPL18A SRSF5 HNRNPR ATXN2 MAGEB2 DGCR8 TGM3 TERF2 RPL37A SRSF1 DDX17 LMNB1 DCD RPL36 S100A9 CALML5 DHX30 SAP30BP PPP1CB H2AC21 H2AC6 RPLP2 RPL14 RPL35A PKM RPL6 EIF4ENIF1 AGO1 NME1 WDR82 LRIG1 TUBB NPM1 PGAM2 ENO1 RPL34 RPL7 KRT35 PCCA RPS6 PCCB SERF2 UBC ATP5F1A DLST RBM17 RPL18 RPL28 KRT85 ARG1 PSPC1 PPP1CA RPSA IGF2BP2 RPL5 YBX1 RPL21 AZGP1 S100A8 KRT33A HNRNPH1 RPL7A KRT17 RPL26 SRSF7 EIF4A3 ANXA2 S100A7 KRT82 UTP18 SLC25A6 DHX15 HNRNPM VIM USP10 KPLCE ALDOA KRT36 ILF2 RPL23A RPL24 RPS8 RPL13 RPS7 H2BC11 TUBA1C GAR1 RPL9 HMGN2 PTMA EEF2 GSTM2 RPL35 RPS3 PEBP1 DHX9 LGALS1 PPP1CC DDX39A ILF3 EIF4A1 CSTA HNRNPA2B1 RPS19 RPL11 CPSF2 YWHAQ HBD PPIB PRDX2 RPL17 DIDO1 LDHA GCC1 COL1A1 RPL19 HNRNPAB CASP14 RPL10
